Paper: PMC5514140
Source: Rummagene, which extracts columns of genes from supplementary tables. Genes are given as human symbols even where the study used another organism, and not in the table's order.

Column: 41598_2017_Article_5134.nxml--Gene
Caption: Identification of ECM proteins. Proteomic results for fresh liver samples and ALTCs confirming the preservation of the ECM proteinsCOL1A1COL3A1COL6A1COL1A2COL6A3FN1LMNB1LMNACOL4A2COL6A2LAMA5LAMB2LUMOGNVTN
Genes (15): COL1A1, COL1A2, COL3A1, COL4A2, COL6A1, COL6A2, COL6A3, FN1, LAMA5, LAMB2, LMNA, LMNB1, LUM, OGN, VTN
